Source: Rummagene, which extracts columns of genes from supplementary tables. Genes are given as human symbols even where the study used another organism, and not in the table's order.

Genes (10): EGFR, HIF1A, HSP90AA1, ICAM1, IL2, MAPK8, MMP9, PIK3CA, SIRT1, STAT1
Column: fphar-15-1340309.nxml-TABLE_1-Targets; Table2.XLSX-Sheet1-Targets; Table3.XLSX-Sheet1-Targets

Genes (16): AKT1, CDX2, EGFR, GAPDH, HIF1A, HSP90AA1, ICAM1, IL2, IL6, LDHA, MAPK8, MMP9, MUC5AC, SIRT1, STAT1, TNF
Column: Table4.XLSX-Sheet1-Gene

Paper: PMC11294171
